Paper: PMC11309938
Source: Rummagene, which extracts columns of genes from supplementary tables. Genes are given as human symbols even where the study used another organism, and not in the table's order.

Column: CAS-115-2659-s001.docx-0-Primers_for_qRT-PCR_1
Genes (8): ENO2, ESYT2, GAPDH, KCNN4, MAPK13, PDIA2, RHOV, SPHK1
